Paper: PMC6743634
Source: Rummagene, which extracts columns of genes from supplementary tables. Genes are given as human symbols even where the study used another organism, and not in the table's order.

Column: jpr-12-2709.nxml--Slow-inactivating_TTX-sensitive_TTX-s
Caption: Pharmacologically, VGSCs may be classified by their sensitivity to the neurotoxin tetrodotoxin (TTX) (**Table 1**)  The pharmacological classification of VGSCs according to TTX sensitivityNav1.1Nav1.2Nav1.3Nav1.4Nav1.6Nav1.7
Genes (6): SCN1A SCN2A SCN3A SCN4A SCN8A SCN9A
